Paper: PMC9113293 (part 4 of 4)
Source: Rummagene, which extracts columns of genes from supplementary tables. Genes are given as human symbols even where the study used another organism, and not in the table's order.

Column: DataSheet_3.xlsx-Table_S3_MGCS3_del_genes-19p13_3
Genes (1277): CLIP3 CD22 CIB3 PGPEP1 TIMM29 C19orf67 VN1R2 FAM32A FGF22 VSTM2B FKRP GNA15 GPR4 NTN5 BCL3 ZNF790 SLC35E1 IZUMO4 RSPH6A C19orf33 DIRAS1 NLRP12 CALM3 PTGIR OR7C1 ZNF493 WIZ LILRB5 DMKN KRI1 PRR36 ZNF526 SIGLEC12 MBOAT7 ZNF260 CEACAM3 ZNF428 MYADM ZNF284 IL12RB1 MISP TRIR OR7G3 CHST8 TMPRSS9 HSPB6 FARSA ZNF430 CADM4 HNRNPM FCAR ZNF426 THOP1 GRAMD1A FAM187B PTPRS ATP13A1 PRAM1 NDUFA11 COX7A1 ZNF577 ZNF285 CERS4 JUND SRRM5 NXNL1 POP4 ZNF235 KIR2DS1 IGFL3 CEACAM19 MICOS13 KLHL26 MAU2 OR7D2 TCF3 IRGQ HNRNPUL1 DHPS ZGLP1 PNMA8A LPAR2 GEMIN7 MRI1 LAIR1 ZNF414 ZNF700 ZNF20 PROSER3 OSCAR URI1 ZNF230 ZNF558 SLC8A2 LILRA5 APOC1 ZNF234 MIER2 ERCC2 B3GNT3 NACC1 KRTDAP CLDND2 ZNF432 ZNF253 TMEM86B GPR108 BEST2 ZNF527 ZNF554 LILRA4 ZNF850 TEX101 ICAM4 PRKCSH MED16 ZNF823 NCAN ZNF568 GPR32 COX6B1 DNAJB1 PDCD2L UBL5 CDKN2D IZUMO1 SNRNP70 KLK4 PLEKHA4 BCAM TECR IQCN YJU2B SIGLEC10 GAMT TGFBR3L GP6 ALKBH7 TTC9B HOOK2 PEAK3 MYO1F RTBDN ZNF578 LIPE HDGFL2 CEACAM7 CARM1 RAB8A CYP2B6 FSTL3 LILRA6 TYROBP CNN2 C2CD4C CAPNS1 SAFB CHERP ZNF681 ZNF570 PEX11G TINCR POU2F2 OR10H5 POLR1G SYDE1 GIPC3 CCDC97 SUGP1 TLE6 SYNGR4 BICRA DOT1L PPP1R15A FTL TRMT1 NKPD1 FUZ CLEC17A RHPN2 MBD3L1 MBD3L2 UPK1A PTPRH MRPL4 ZFP30 PRMT1 MEIOSIN OR7E24 CCER2 ERF EEF2 APOC2 KLF1 CLASRP ZNF490 IFI30 JOSD2 SAMD4B KDELR1 CGB1 KIRREL2 RPL28 PBX4 ZNF77 TMEM238 ZNF431 ATP8B3 FFAR1 POLR2I LSM14A EIF3K KIR3DS1 CALR YIPF2 RINL STAP2 EML2 CEACAM16 ZNF555 PLIN5 ZNF841 KEAP1 ICAM5 KIR3DL3 CEACAM4 SLC7A10 TEAD2 ZNF829 ZSWIM9 TEKTIP1 CEACAM6 ZNF233 ZNF333 SBNO2 C19orf73 CCNE1 ZNF585A KLK3 COQ8B C19orf84 ZNF726 CYP2A13 ZBTB32 MAG ZNF665 C19orf12 ANGPTL6 UNC13A FUT6 ACTN4 LGI4 PALM3 LENG8 ODAD3 MED29 PPP1R14A QPCTL SACK1E HIPK4 LRFN1 ZNF575 PSMC4 BRSK1 GYS1 PCSK4 JSRP1 LINGO3 NRTN PSG7 APOC4 BLOC1S3 SSC5D SHISA7 EFNA2 CCDC159 BTBD2 SWSAP1 ARID3A ZNF649 YJU2 TSKS REEP6 RELB ZFP82 ECH1 R3HDM4 CCDC9 MEGF8 SYCN SPPL2B SAXO5 SIN3B ZNF676 NUP62 RGS9BP SIGLEC8 SIGLEC7 SERTAD1 RFX2 LMTK3 KIR2DS4 SLC25A42 ZNF44 ZNF90 KLK12 AP1M2 PLEKHF1 TULP2 ACTL9 ZNF101 TRIP10 TIPE1 CD70 RPS19 ZNF441 CRLF1 IGFL1 C19orf53 LGALS7B PRPF31 MAST3 ZNF69 GRIN3B ZNF461 QTRT1 S1PR5 CYP2F1 CREB3L3 FUT2 MVB12A DOCK6 CACNG6 B9D2 IGFL2 PET100 CGB3 MYBPC2 POLD1 RGL3 FLT3LG CD33 CEBPG NWD1 VRK3 IGFLR1 KLK13 SHC2 KLK5 ZNF91 LRRC25 ATG4D ZFP14 ZNF880 PRRG2 ZNF557 LILRA2 ZNF331 SIGLEC5 ZNF345 TLE5 ARHGEF1 NFKBID ARMC6 CTU1 ERVV-2 UBE2S UHRF1 CCDC61 SPINT2 SUGP2 SCAMP4 TEKTL1 KLF2 ZNF813 ZNF83 GRIK5 FPR2 ITPKC KANK2 CTXN1 CHAF1A CKM OR2Z1 GCDH DDX39A TM6SF2 FFAR2 KIR2DL1 GTF2F1 CBLC ZNF480 TSEN34 CCNP PGLS PRODH2 ZNF556 PODNL1 CELF5 HAS1 REXO1 OR1M1 MYPOP CC2D1A ZNF57 HPN GSK3A ZNF507 ARHGAP45 DDA1 HAUS5 ATP4A LRRC4B LAIR2 ANKRD27 PAK4 FBXW9 EIF3G ADGRL1 FPR3 ZNF709 PPP5C REX1BD FCGBP NCR1 DENND1C NCLN NLRP2 HSD11B1L DNMT1 VSTM1 SGTA MIDN ZNF780B MAP3K10 ILF3 SLC1A6 YIF1B AKAP8 CEACAM20 ZNF382 ZNF701 RAB3D DCAF15 GPI SNRPA ZNF875 ZNF765 FXYD1 B3GNT8 FAM174C UBA52 ACP5 RAB4B HSH2D JAK3 ZNF816-ZNF321P MEX3D CASP14 ZNF443 INSL3 SLC17A7 HNRNPL CD79A CD37 AZU1 EHD2 ZNF611 APLP1 LTBP4 MBD3L5 ETFB ISOC2 KMT5C PIH1D1 MFSD12 ZNF439 CYP4F22 HSPBP1 TMC4 KLK15 PIN1 P2RY11 LILRB3 CD209 UBXN6 DUS3L SLC39A3 LIG1 FXYD7 ZFP36 KPTN RPS9 PRTN3 ZSWIM4 PRDX2 ZNF491 NLRP7 ZNF229 CAPN12 LYPD5 MRPS12 DEDD2 ZNF160 C5AR2 PNMA8B KIR3DL2 GMIP ZNF729 GARIN5A TMEM59L CYP4F8 ANGPTL8 PSMD8 FBL MOB3A SUPT5H KIR2DL2 CYP4F12 DKKL1 OR10H4 LIN37 PLPPR3 BSPH1 SYT5 TPRX1 LILRB4 RDH8 KCNK6 CBARP OR7G1 SIPA1L3 DPY19L3 KCNN4 RPL36 LSM4 SELENOV PLEKHG2 FBXO46 UPF1 GET3 NDUFA13 F2RL3 MARK4 SPC24 KIR3DL1 KLK1 CAMSAP3 WDR88 FOXA3 ANKLE1 RASGRP4 FPR1 CRX ZNF808 KLK8 GMFG ZNF541 PRX ZNF761 SCN1B GARRE1 ALDH16A1 FUT3 TSLIG3C AMH PKN1 PPP1R13L ZNF112 KISS1R MEF2B MPV17L2 CILP2 KLK9 NKG7 SBSN USHBP1 TIMM50 TMEM190 DOHH KCNA7 CCDC124 ADAT3 OLFM2 DBP DDX49 TSSK6 CD177 LSM7 DNASE2 CAPS TMEM145 GIPC1 LRG1 PEPD PPP2R1A ZNF565 PLIN4 ADAMTS10 BCAT2 CARD8 ZNF614 MPND FBXL12 C5AR1 EMP3 NFKBIB ELAVL1 TMEM160 STX10 LSR NDUFB7 ZNF579 ZNF791 SULT2B1 ZNF560 ZNF100 ZNF600 TICAM1 TRAPPC5 SBK3 RPS16 RPL18 IRF2BP1 TMEM161A MADCAM1 TMEM205 TPGS1 FXYD3 EPOR OCEL1 SPACA4 ZNF525 NUMBL KIR2DS5 CALR3 ZNF677 SIRT2 ZNF224 PSG3 RAB3A LENG9 NDUFA7 ARHGEF18 COMP FFAR3 UQCRFS1 GNG7 NTF4 KLK10 ZNF486 ZNF615 CDC37 MBD3 RETN TLE2 GADD45GIP1 BCKDHA HAPLN4 THAP8 C3 DPP9 PGLYRP1 C19orf38 ZNF85 LIN7B ANO8 TRPM4 ZNF492 CYTH2 PRKACA CERS1 TMED1 TNPO2 RTN2 NFIX LILRA1 ANKRD24 ACP7 RNF126 ZNF155 FDX2 STXBP2 GADD45B LONP1 KIR2DL3 VSIG10L RPSA2 TBCB TARM1 CXCL17 PNPLA6 MBD3L4 INSR KCTD15 KLC3 SHD TMEM143 ODAD1 ZNF296 ZNF536 RLN3 ERCC1 ZNF708 CLEC4M ZNF610 HAMP PSG9 KLK14 SHFL MCEMP1 UQCR11 WDR83OS MATK ZNF780A CNN1 ZNF566 NOVA2 PAFAH1B3 ZNF793 ZC3H4 GNG8 ZNF564 MCOLN1 ZNF546 ICAM3 ZNF266 DACT3 PDE4C CYP2A7 DAPK3 RANBP3 TMIGD2 LGALS14 ZNF302 GTPBP3 SERTAD3 ZNF714 PSG5 SCAF1 ASF1B SYMPK PGLYRP2 TMEM147 EPS8L1 ZNF181 EBI3 TIMM13 ERICH4 CEACAM1 APBA3 BABAM1 ZNF571 XAB2 ZNF585B MAP2K2 LILRB1 KXD1 VMAC SPHK2 BLVRB SPMAP2 IFNL1 FBXO27 PIK3R2 SARS2 USF2 GATAD2A BCL2L12 IGFL4 WDR18 GGN ZNF226 KHSRP DMPK ZNF616 STK11 ARHGAP33 CFD RDH13 CEACAM18 ATP1A3 ADGRE5 ZBTB7A TIMM44 NANOS2 OR7D4 ZNF627 COPE ISYNA1 HOMER3 CPT1C ELSPBP1 KLK7 LDLR LYL1 RYR1 OR4F17 CCDC8 OR10H1 ZNF730 MAN2B1 CA11 TNNI3 ERVV-1 SAFB2 CGB8 ZNF576 KIR2DS2 FXYD5 HCST ZNF468 CEACAM21 BBC3 CEACAM5 MYH14 SAMD1 CLPTM1 ZNF473 PLAUR ZNF613 EMC10 ZNF653 SLC25A23 FCHO1 SMIM24 SULT2A1 PSG11 DMRTC2 CYP4F11 C19orf25 FUT1 DNM2 MKNK2 PDCD5 TBXA2R ARRDC5 TMEM259 PSPN ZNF283 FGF21 MAP4K1 SMG9 TSHZ3 CYP4F2 AP3D1 ZNF625 EPHX3 CSNK1G2 ACTMAP SIGLEC6 TDRD12 SEMA6B ZNF429 C19orf47 ZNF136 WDR62 MLLT1 PLPPR2 MBD3L3 ZNF724 IL11 KCNJ14 CIRBP AKAP8L GAPDHS LENG1 ZNF433 RRAS ZNF878 WTIP OAZ1 U2AF1L4 LIM2 CDC34 SIGLECL1 ZNF93 OR10H2 KLK2 SIRT6 CPAMD8 AP2S1 UBA2 ACSBG2 ZNF404 LHB PINLYP MRPL54 BORCS8-MEF2B ZNF559 KLF16 TNNT1 VAV1 TOMM40 ADGRE2 ZNF816 IRF3 ZNF682 ATF5 SLC5A5 KIR2DL4 TNFSF14 ZNF415 ARHGAP35 IFNL4 SYT3 PRKD2 RPL18A DAND5 PPAN-P2RY11 C19orf81 NOP53 IER2 ELOF1 TJP3 TMEM38A ZNF738 KLK11 NDUFA3 BSG TMEM91 NR2C2AP ANGPTL4 LGALS4 ZNF225 GNA11 RFXANK RPS11 CYP2A6 PSG2 YJEFN3 DAZAP1 CACNA1A ZNF440 PPP6R1 CLEC4G POLR2E OPA3 ONECUT3 DHDH DMWD PTBP1 ZNF529 SDHAF1 PRR12 TPM4 FBN3 IRGC CYP4F3 ZNF257 PTH2 ZNF320 CACTIN OR7A17 MAP2K7 BRD4 PIAS4 AXL ZNF567 NUDT19 PPP1R37 NCCRP1 LRRC8E APOE CATSPERD ZNF561 ZNF227 KDM4B LGALS13 VN1R4 RPS15 PTOV1 PLA2G4C DMAC2 ZNF569 RCN3 ATCAY AKT2 HMG20B GRWD1 S1PR2 BST2 FCER2 PHLDB3 SBK2 ZNF888 ELANE CIC WDR87 ZNF534 PSG1 NPHS1 OR7C2 KMT2B JUNB FSD1 HCN2 ASPDH ZNF628 NECTIN2 CEBPA LRFN3 DNAAF3 ZNF223 C19orf44 KASH5 LRP3 EVI5L DYRK1B RNASEH2A NR2F6 ACP4 ZNF844 ZNF146 IFNL3 EXOC3L2 CCL25 SLC7A9 TSPAN16 ICAM1 ZNF675 CLC SLC44A2 HACL2 RASAL3 LGALS16 EPS15L1 EID2B FBXO17 ZNF317 TGFB1 ADGRE3 ZNF30 PLVAP APC2 KLK6 ETHE1 ZNF599 ZNF540 MUC16 PRR22 TUBB4A PCP2 ZNF699 GIPR SHKBP1 KANK3 MED25 PLD3 ZNF121 NAPA KCNN1 CGB5 OR7A5 LEUTX GDF15 SIGLEC16 NAT14 NAPSA MIA HIF3A MYO9B NFIC OR1I1 IFNL2 GPX4 AP2A1 IGSF23 CGB7 PPP1R12C EGLN2 NOTCH3 SCGB2B2 ADM5 PALM ABHD17A ZNF626 PSG8 ZNF766 ZNF347 SMIM7 PSG6 CYP2S1 SIGLEC14 COL5A3 CEACAM8 PSENEN STRN4 MAP1S ADAMTSL5 SNAPC2 PDE4A NANOS3 SF3A2 MRPL34 PSG4 MEIS3 CABP5 PRSS57 ZNF350 SELENOW CATSPERG SLC1A5 ZNF114 DPF1 SYCE2 FKBP8 ZNF14 ZNF177 PLEKHJ1 CDC42EP5 RBM42 VASP SPIB SSBP4 PPFIA3 ZNF728 NIBAN3 RASIP1 DPRX XRCC1 SYNE4 HRC ZNF574 FUT5 SAE1 AP1M1 ZNF845 BRME1 GFY PRKCG PLIN3 CD320 USE1 ELL CACNG7 COX6B2 FOSB SIX5 ZNF222 INAFM1 TNFSF9 TMEM221 HSD17B14 RUVBL2 ZNF358 MYDGF ZNF846 ZNF573 TRAPPC6A LGALS7 RPL13A ZNF221 NOSIP OR7A10 SLC25A41 CACNG8 RAB11B IL27RA ZNF792 GPATCH1 PNKP SLC27A1 LILRB2 MISP3 PAF1 RAVER1 FAAP24 OR10H3 ZNF28 TMEM150B AKT1S1 CIMAP1D FCGRT COLGALT1 MAMSTR RFX1 KIR2DS3 SH2D3A FZR1 NMRK2 PRR19 S1PR4 CLEC11A NR1H2 HAUS8 RAX2 ZNF528 IGLON5 CNOT3 MED26 SPRED3 ABHD8 ZNF737 ZNRF4 TBC1D17 SPACA6 ZNF180 SLC6A16 TYK2 SH3GL1 CGB2 ZNF506 ZNF836 ZNF175 ZFR2 IL4I1 RPS28 SHANK1 ZNF799 EID2 LMNB2 OR7G2 NPAS1 CRTC1 SIGLEC11 PVR ZNF442 ZNF383 GARIN5B IZUMO2 GRIN2D LYPD4 PPM1N RAD23A OVOL3 MAST1 ACER1 BAX CEP89 SIGLEC9 SMARCA4 BORCS8 PPAN KCNC3 ABCA7 PLPP2 ZNF208 ZNF559-ZNF177 LYPD3 ZNF254 ALKBH6 ELAVL3 SNRPD2 ADGRE1 CRB3 NUCB1 CLPP NDUFS7 FEM1A POLRMT DLL3 EXOSC5 WDR83 ZNF99 PIP5K1C PTGER1 ETV2 ZNF43 ZNF98 ATP5F1D ARRDC2 ZNF607 SPTBN4 DHX34 ZNF420 ZNF562 TTYH1 ECSIT ZNF563 ZNF45 TFPT PLK5 GZMM RABAC1 CNFN ZNF763

Column: DataSheet_3.xlsx-Table_S3_MGCS3_del_genes-4q34_3
Genes (90): GALNT7 GALNTL6 HELT ENPP6 PALLD AADAT WDR17 DDX60 WWC2 NEK1 TRAPPC11 FNIP2 SPMIP2 MFAP3L DDX60L CLDN22 CLCN3 MTNR1A SPCS3 NAF1 CEP44 FSTL5 ADAM29 DCTD CDKN2AIP ASB5 MSMO1 AGA TLR3 CPE STOX2 KLHL2 ANXA10 SH3RF1 CFAP97 TENM3 CYP4V2 LRP2BP SLC25A4 SMIM31 CENPU CBR4 UFSP2 FRG1 SAP30 TRIM60 TRIML1 APELA CASP3 NPY1R IRF2 ACSL1 FAM149A DUX4 TKTL2 TMA16 ING2 ZFP42 HPF1 TRIM61 TLL1 HPGD SPOCK3 FAT1 CFAP96 PRIMPOL RWDD4 F11 RAPGEF2 CLDN24 GLRA3 NPY5R FRG2 GPM6A ANKRD37 TRIML2 SNX25 HAND2 GK3 NEIL3 CCDC110 FBXO8 VEGFC PDLIM3 SORBS2 TMEM192 KLKB1 SCRG1 SPATA4 HMGB2

Column: DataSheet_3.xlsx-Table_S3_MGCS3_del_genes-4q31_23
Genes (84): ELF2 ANAPC10 TDO2 RBM46 HHIP TMEM184C MND1 ZNF827 GYPB TBC1D9 TRIM2 CLGN FGG UCP1 EDNRA TTC29 ARFIP1 CTSO MAP9 SCOC PCDH10 TMEM131L TMEM154 NR3C2 NOCT MGST2 PLRG1 RNF150 GLRB LSM6 RAB33B FREM3 PABPC4L ARHGAP10 MAML3 SH3D19 TIGD4 GASK1B NOAZFP SMARCA5 MAB21L2 PCDH18 GAB1 NDUFC1 FHIP1A C4orf51 GYPA INPP4B MMAA PRSS48 FHDC1 TLR2 MGAT4D DCLK2 OTUD4 MGARP LRBA GYPE GUCY1B1 SLC10A7 RNF175 GUCY1A1 SFRP2 FGA GATB GRIA2 SETD7 IL15 RPS3A DCHS2 LRAT NAA15 FGB PDGFC ASIC5 PRMT9 SMAD1 NPY2R ABCE1 POU4F2 FBXW7 SLC7A11 ELMOD2 USP38

Column: DataSheet_3.xlsx-Table_S3_MGCS3_del_genes-6q16_1
Genes (97): UFL1 KLHL32 SNX3 PREP POPDC1 KPNA5 SMPD2 HDAC2 POU3F2 COL10A1 HS3ST5 LAMA4 NDUFAF4 GPRC6A RSPH4A AFG1L FAM162B BEND3 PRDM1 SLC60A2 EPHA7 CD164 MICAL1 FAXC MMS22L RFX6 VGLL2 MTRES1 SESN1 GTF3C6 CEP57L1 CALHM4 TSTD3P GRIK2 AK9 AMD1 ATG5 SCML4 HACE1 SIM1 BACH2 MCHR2 SLC16A10 SEC63 CCN6 PPIL6 MAP3K7 GPR6 OSTM1 METTL24 FRK CALHM5 TRAF3IP2 MANEA GPR63 FAM229B CDK19 ARMC2 USP45 MARCKS GJA10 FOXO3 CDC40 SOBP PNISR ASCC3 COQ3 RPF2 DDO SLC22A16 PDSS2 FUT9 CALHM6 POPDC3 RTN4IP1 REV3L RWDD1 TSPYL1 CCNC QRSL1 NT5DC1 TRAPPC3L CD24 LIN28B FYN DSE RFPL4B TSPYL4 ZUP1 ZBTB24 PRDM13 TUBE1 FBXL4 FIG4 FHL5 NR2E1 WASF1

Column: DataSheet_3.xlsx-Table_S3_MGCS3_del_genes-14q24_2
Genes (398): PAPLN FOXN3 PTGDR STYX PTGR2 TMEM121 ABHD12B SOS2 MED6 JDP2 CDKL1 TMX1 PLEKHG3 ACOT1 TOGARAM1 CDC42BPB ATXN3 CHURC1-FNTB EML1 EIF5 FOS GPR132 CPSF2 TEDC1 MLH3 SIX4 RDH12 SLC35F4 GPATCH2L FUT8 NPC2 KTN1 NDUFB1 CHGA SERPINA6 WDR89 ALDH6A1 VRTN SIVA1 CLMN CCNK FCF1 RIN3 CCDC198 SLC8A3 SYNE2 GPR65 ANGEL1 ZDHHC22 ZC2HC1C TMEM260 GPX2 CLBA1 NEK9 STON2 TXNDC16 MIDEAS TMEM179 MAP4K5 BCL11B FBLN5 PSMC6 ESR2 EIF2B2 MIS18BP1 ZC3H14 ADAM20 KLC1 MDGA2 SERPINA4 PPP4R3A LIN52 SNAPC1 CEP128 ANKRD9 MARK3 SLC38A6 SIX6 SAV1 TDRD9 TRAF3 JKAMP SYNE3 SERPINA9 XRCC3 CIPC DGLUCY IFI27 IFI27L2 VIPAS39 ADCK1 PCNX1 PAPOLA SOCS4 SLC25A47 ARID4A GARIN2 ATL1 TTC8 SETD3 RBM25 SERPINA1 NAA30 ADSS1 RPL36AL PSEN1 AHNAK2 BBOF1 ATP5MJ DCAF5 BDKRB1 MGAT2 PLEK2 CEP170B PTPN21 SEL1L RTRAF SUSD6 L3HYPDH TTC7B ZFYVE1 ZBTB42 RIOX1 UNC79 FAM181A EXOC3L4 ISM2 INF2 TEX22 GPHB5 PNMA1 FLVCR2 SYT16 SLIRP GPR137C AKAP5 ATG2B GPHN DPF3 AMN RPL10L MOK BEGAIN ZNF839 FRMD6 EXOC5 PLD4 NRXN3 RPS6KA5 ACTN1 VTI1B KLHDC2 CATSPERB CCDC177 GPR135 KCNK10 LRFN5 PROX2 DCAF4 KIAA0586 WDR25 TNFAIP2 ACTR10 DNAL1 PACS2 DIO2 EVL MTA1 HSP90AA1 SAMD15 CDCA4 TTLL5 YLPM1 NRDE2 CCDC175 BTBD7 NEMF ZBTB25 BATF LGALS3 PPP2R5E SERPINA5 ARMH4 BDKRB2 TGFB3 CDKN3 VCPKMT NID2 AREL1 GSC CCDC196 PRIMA1 SLC10A1 RTL1 DNAAF2 FSCB GALNT16 DACT1 LRR1 KCNK13 BRF1 CALM1 YY1 SERPINA12 KIF26A IFT43 PGF FBXO34 RHOJ DYNC1H1 GON7 ZFYVE26 C14orf39 RGS6 TMEM229B ARG2 HHIPL1 ASB2 SIPA1L1 TDP1 GMFB TRIM9 ZBTB1 EML5 SPTB ERO1A ZFP36L1 SGPP1 GNPNAT1 CINP ATG14 CYP46A1 AHSA1 OTX2 TRMT61A VSX2 SERPINA11 TSHR WDR20 TRIP11 PLEKHH1 FKBP3 ALKBH1 ATP6V1D ACOT2 BTBD6 CCDC88C TBPL2 CRIP1 PPP1R36 ABCD4 VASH1 ASPG ARF6 TTC9 COQ6 EIF2S1 TIMM9 ADAM21 SPTLC2 SLC24A4 IFI27L1 AKT1 ACYP1 LRRC9 MAX FAM161B PELI2 GSTZ1 GCH1 WDHD1 ITPK1 CHURC1 PPP2R5C PIGH POMT2 SYNJ2BP-COX16 GTF2A1 ZFYVE21 FNTB GLRX5 KLHL28 ACOT4 FERMT2 NGB POLE2 SLC39A9 ESRRB TC2N MTHFD1 NUDT14 LTBP2 PYGL TRMT5 KCNH5 PSMA3 SAMD4A PPM1A HSPA2 CCDC197 BMP4 GOLGA5 CRIP2 CNIH1 DLGAP5 LYSET DORIP1 AK7 HIF1A GPR68 PRPF39 ISCA2 SRSF5 UBR7 SLC25A29 DDX24 TECPR2 CGRRF1 SMOC1 LGMN RDH11 KLHDC1 C14orf180 PPP1R13B COX16 VRK1 TCL1B MAP3K9 DICER1 SNW1 FLRT2 RPS29 NUMB WARS1 EXD2 L2HGDH FANCM PALS1 RD3L ACOT6 DAAM1 GSKIP RTN1 ZNF410 SERPINA10 RCOR1 RAB15 JAG2 RPS6KL1 SYNDIG1L DHRS7 SYNJ2BP SERPINA3 PTGER2 AP5M1 MOAP1 SIX1 TOMM20L TUNAR TMEM63C DDHD1 C14orf132 PPP4R4 SPATA7 DEGS2 DLK1 TMED8 ENTPD5 TCL1A CCDC85C PLEKHD1 IRF2BPL COA8 DMAC2L BAG5 PRKCH NIN TMED10 LRRC74A HEATR4 GNG2 MAPK1IP1L DLST PCNX4 CDC50B PSMC1 ERG28 EFCAB11 OTUB2 COX8C GALC CKB RAD51B SERPINA2 DIO3 NOXRED1 MNAT1 ERH

Column: DataSheet_3.xlsx-Table_S3_MGCS3_del_genes-3q13_33
Genes (96): GCSAM FILIP1L CPOX TOMM70 PLA1A TMPRSS7 RPL24 COX17 DPPA4 ZBTB11 GRAMD1C NAA50 MYH15 TRMT10C CEP97 GAP43 CD200R1 CBLB CFAP44 SPICE1 NIT2 HHLA2 CFAP91 DRD3 FSTL1 GUCA1C TBC1D23 PLCXD2 RETNLB DZIP3 NECTIN3 SLC35A5 CD96 POPDC2 BOC POGLUT1 GSK3B NXPE3 LRRC58 BBX PCNP ZBTB20 CD200R1L B4GALT4 MORC1 COL8A1 NR1I2 LNP1 CD47 GTPBP8 GPR156 ARHGAP31 ST3GAL6 ZBED2 RMP64 C3orf52 ZPLD1 ADGRG7 TMEM45A ATG3 CD200 USF3 BTLA ABHD10 IMPG2 UPK1B CIP2A TIMMDC1 IFT57 ZNF80 CCDC80 TEX55 CMSS1 CCDC54 TMEM39A TAGLN3 ADPRH ALCAM TIGIT SIDT1 LSAMP DPPA2 DCBLD2 ABI3BP ATP6V1A CD80 PHLDB2 NFKBIZ TFG QTRT2 CCDC191 IGSF11 TRAT1 SENP7 SLC9C1 ZDHHC23

Column: DataSheet_3.xlsx-Table_S3_MGCS3_del_genes-8p23_1
Genes (31): USP17L3 PRR23D2 DEFB105A PPP1R3B FAM90A7 FAM90A10 DEFB4A CLDN23 DEFB107A USP17L8 DEFB104A PRR23D1 ZNF705G DEFA1 SPAG11A MSRA ZNF705B DEFA3 SPAG11B DEFA5 PRAG1 USP17L1 USP17L4 TNKS ERI1 DEFB103A DEFB4B DEFB106A DEFB109B DEFA1B MFHAS1

Column: DataSheet_3.xlsx-Table_S3_MGCS3_del_genes-15q21_1
Genes (566): DUOXA1 PTPN9 PLA2G4E RPP25 USP8 CHST14 TGM5 SNAP23 TMED3 HAPLN3 MRPL46 ANP32A SQOR TMC3 RHOV IQCH MYO5A CCPG1 PRMT2IP LOXL1 HMG20A ATP8B4 PYGO1 AFG2B FRMD5 SELENOS EMC7 ONECUT1 RLBP1 CLPX UNC13C LEO1 LINS1 MFAP1 ULK3 DAPK2 UBAP1L CHRNB4 SKOR1 COX5A PAQR5 ITPKA GOLGA8T GOLGA8S SPATS1 AKAP13 LRRC28 DNAJC17 SNAPC5 TGM7 GOLGA6L6 PARP6 ARIH1 SLC24A5 CHSY1 RPS17 LINGO1 TRPM1 GOLGA6L7 SLCO3A1 AEN ZNF710 PLA2G4D TARS3 RTF1 LRRC57 PEAK1 GOLGA8F RHCG SECISBP2L CCDC32 NR2E3 GOLGA6L2 FANCI B2M RBPMS2 SKIC8 C15orf62 THSD4 MNS1 RAB8B TTLL13 WDR73 CDIN1 NUTM1 GLDN KNL1 CYFIP1 SEMA7A GOLGA8R LARP6 RAB11A GOLGA6D OTUD7A GABRA5 MAPK6 PLA2G4F SV2B FMN1 CDAN1 PEX11A DIS3L DUOX1 FAM81A SH2D7 STARD9 TSLIG3B TRPM7 TERB2 HEXA TIPIN CPLX3 CSNK1G1 MINAR1 USP3 GOLGA8O INTS14 TRIM69 MCTP2 PLEKHO2 BNC1 GOLGA6L9 SPG21 RPS27L KNSTRN PPIP5K1 PIERCE2 DNAJA4 INO80 OIP5 PSMA4 UACA LMAN1L CHP1 SNX1 GATM DENND4A CGNL1 VPS13C GOLGA8M POTEB2 ITGA11 ARPIN TMEM202 DMXL2 MEF2A WDR76 MAN2A2 HYPK CYP1A1 PRC1 MFGE8 ALPK3 ATOSA CHD2 RPL4 CLN6 COXFA4L3 GOLGA6L10 ANKDD1A FBN1 OAZ2 LDHAL6B CA12 DUOX2 ETFA SERF2 LRRC49 CYP11A1 PDE8A GABRB3 RCN2 FAM174B HACD3 TCF12 NEO1 GCOM1 MORF4L1 MPI ARRDC4 ARPP19 NOX5 ANPEP NIPA1 UNC45A GOLGA8K OR4F6 ACSBG1 AP3S2 EHD4 RORA POTEB ADAMTS7 IL16 GPR176 DTWD1 CYP1A2 ABHD2 LCTL ANXA2 APBA2 TRIP4 SLC30A4 PIAS1 WDR72 ZSCAN29 PAK6 PATL2 MINDY2 GABPB1 HERC2 UBR1 DPP8 NPAP1 HOMER2 DPH6 ELL3 GCHFR RSL24D1 MYO9A REC114 TBC1D21 BBS4 SHF RPUSD2 GOLGA8H CHAC1 GLCE PML SNURF ZWILCH CCNB2 FEM1B MTHFS CELF6 GOLGA6A TYRO3 ACTC1 RMDN3 TUBGCP4 MTFMT PIGBOS1 FES EMC4 SRP14 FAM227B NEDD4 MAPKBP1 CILP CALML4 RPLP1 GOLGA6C OCA2 ST8SIA2 SPESP1 DUT MEIS2 MEX3B AVEN NDUFAF1 TMEM266 TUBGCP5 WDR93 MGA UBE3A BLOC1S6 CLK3 TEX9 GOLGA6L4 ADPGK KIF7 STRC CSPG4 TBC1D2B PPCDC MRPS11 EFL1 ISG20 SLC24A1 RAB27A UBL7 C15orf61 TJP1 SLC12A6 SCG3 FSIP1 AP4E1 OR4F15 UBE2Q2 ZNF280D MAP2K5 EXD1 KBTBD13 GOLGA6B TLN2 TP53BP1 JMJD7-PLA2G4B RCCD1 PHGR1 STOML1 GDPGP1 ZNF774 PDCD7 SCAPER MAPDA GALK2 USP50 ALDH1A3 SIN3A C15orf40 AQP9 ADAM10 SCAMP2 GOLGA8A POLR2M TLNRD1 TM2D3 GOLGA8B LPCAT4 WHAMM IGDCC3 PGPEP1L CHRNA7 SMAD6 VPS33B MKRN3 SLC27A2 NDN HAUS2 LYSMD2 SLC28A1 OR4N4 TMOD3 AAGAB NEIL1 INAFM2 IREB2 SERINC4 AGBL1 CORO2B TMEM62 NIPA2 CERS3 CKMT1A BUB1B TTC23 GOLGA8G MESP2 CCNDBP1 PPP1R14D LIPC CRTC3 ST20-MTHFS ZNF609 LCMT2 SENP8 MYZAP EID1 ISLR2 TMCO5A RNF111 SNRPA1 HDGFL3 SPTBN5 BCL2A1 PGBD4 DNAAF4 CEMIP FURIN SEMA4B SEMA6D MTMR10 CSK TSPAN3 PCLAF CTSH RASGRF1 COPS2 CEP152 ALDH1A2 BUB1B-PAK6 LRRK1 STARD5 MYO5C ARNT2 SH3GL3 POTEB3 FAH CHRNA3 OR4M2 CFAP161 HDC FBXL22 CIAO2A ZNF592 PLCB2 GNB5 BTBD1 MYO1E RAD51 NMB CKMT1B ADAMTS17 KLHL25 C2CD4A PLIN1 LACTB NGRN CPEB1 BMF CHRFAM7A TIPE3 SNRPN ARHGAP11B EDC3 IGF1R CIB2 CYP19A1 C2CD4B BLM IDH3A CTDSPL2 VPS39 DET1 MEGF11 ATP10A PDIA3 ADAMTSL3 SYNM NTRK3 NRG4 BNIP2 GREM1 LYSMD4 EPB42 CTXN2 SPG11 ISLR ISL2 SLC28A2 CIMAP1C APH1B STRA6 CATSPER2 CHRM5 SAXO2 FAN1 CD276 GRAMD2A GOLM2 NOP10 SMAD3 SORD GABRG3 FSD2 NR2F2 NUSAP1 SCG5 ZFYVE19 IVD KATNBL1 ZFAND6 PLA2G4B NPTN CRABP1 KIF23 IGDCC4 HIGD2B SEC11A KLF13 IMP3 PPIB ZSCAN2 PCSK6 SHC4 PRTG RFX7 HERC1 BAHD1 CTXND1 FAM219B JMJD7 IDH2 THBS1 SPPL2A ICE2 AQR IQGAP1 LTK MAP1A INSYN1 SLTM RAMAC MAN2C1 GOLGA6L1 TICRR GOLGA8N MESP1 GJD2 ANKRD63 CAPN3 PARP16 HDDC3 SNX22 MAGEL2 FBXO22 MAP2K1 ACAN GTF2A2 RPAP1 AP3B2 CHRNA5 NSMCE3 HYKK HCN4 ASB7 CCDC33 VPS18 TTBK2 RASL12 FOXB1 POLG TMOD2 PSTPIP1 PKM SCAMP5 DISP2 TPM1 ARID3B SLC51B COMMD4 TLE3 PIF1 FGF7 GOLGA6L22 RASGRP1 SNX33 PIGB GANC SPINT1 MESD RYR3 GOLGA8J CIB1 SPRED1 CCDC9B ARHGAP11A RGMA ZNF106 TMEM87A TM6SF1 MYEF2 DUOXA2 BCL2L10 ARPIN-AP3S2 EIF3J SNUPN ABHD17C SLC12A1 ZNF770 DLL4 THAP10 ANKRD34C GCNT3 ENTREP2 EIF2AK4

Column: DataSheet_5.xlsx-marker_M7G-probe
Caption: ( Figure S7B ). Using the nearest template prediction (NTP) algorithm, subtype-specific signatures ( **Table S5**)  List of subtype-specific upregulated genes  Click here for additional data file
Genes (280): SLC4A1 SFTPB DMRT2 ATP12A THRSP MS4A10 CALCA EPYC CCKAR CLNK LCN15 FOXB1 TRPV5 GJE1 DEFA4 SFTPC CLSTN2 SULT1C3 SPOCK3 PAGE2 PRSS38 TMEM213 MAGEB2 CHRM1 PSCA PDIA2 TAGLN3 TAS2R3 RAX MAGEA11 SLC30A8 UTS2R SACK1A RIMBP2 PTGDS FXYD4 GSTA3 RTL4 USP17L7 TAS2R46 KRTAP5-8 H4C4 FEZF2 MAGEC3 APELA CLDN6 NPHS1 RHCG SCEL TCEAL6 PMEL KLK15 LRRTM1 GRP UGT3A2 HAND2 SST H4C13 H1-5 CIMAP1A ARHGAP36 H2BW2 ANTXRL ASTN1 KCNE5 PSG4 SALL3 VTN NKX6-1 HHATL LCE1E DAB1 KLK3 TTR SOST TAS2R50 GJB6 AMELX H1-4 ECEL1 PNLIP SPACA1 OR51B6 CALB1 KIF1A VSTM2B SLC1A6 FBN3 ELOA2 LCNL1 VTCN1 ADAM20 CLDN8 GPR52 FOXI1 POU5F2 PRSS48 TAS2R30 HEPACAM2 HTR1D OR6A2 ASB5 IFNE OR1L6 NPHS2 ERP27 ANGPTL8 CDH18 TRIM50 MAGEC1 CSMD3 PLA2G4F CTNNA2 UBE2U TMPRSS11D SIX3 CCK STAP1 CLCNKB KRT20 OR10A5 CFTR RTL1 HCN2 TAS2R41 DNTT TMEM207 SOSTDC1 SFRP5 TAS2R43 OR12D3 VSTM2A ANKRD30B PAEP MS4A3 BAAT RNF17 TMPRSS11E OR52H1 SLC26A7 PAGE5 PBOV1 IRX1 TSBP1 PRB4 APOA4 OR10A4 SPATA31G1 HBQ1 H3C7 LGI3 TFAP2B RALYL PSAPL1 BMP3 SLC12A3 ATP6V1B1 MUC15 PSG9 NOX5 PCDH8 ATP6V0D2 GRIA2 LIN28B RHBG APOBEC4 H1-3 CEL OR14J1 DDI1 LRRC52 MTNR1B ROS1 MOG PVALB DBX2 UGT1A5 GABRA2 CHRM4 CLCNKA PASD1 PSG5 UBQLN3 KRT23 AMER2 PAGE4 AHSG REG1B SLCO1B3 SLC12A1 REDIC1 HRG OR4C6 PAGE2B SFRP1 PLK5 MAGEA3 CD1A RLBP1 IL1R2 BARX1 LCN1 EPHA5 PAX9 INPP5J TM4SF4 SBSN SIGLECL1 CACNG6 AK5 KERA OBP2A TRIM72 WFDC5 IFNK OR2D2 ADAM2 PRB1 CD207 SOHLH1 HMGA2 CLCA1 FEZF1 CRYBA2 LCE1C ERVV-2 OR52D1 SPINK6 BRINP3 H4C3 NEBL HMX2 NKX2-3 TSPYL6 HBG1 UGT1A4 HP BSND ATP6V0A4 PIP DEFA3 MAB21L2 KCNU1 H4C6 CYP17A1 OR5V1 MROH9 MAGEA6 CRIPTO SP9 LIN28A AMER3 TCEAL2 GPRC6A DPP10 BRINP2 H2AC21 SNTG1 KLK1 LRRC18 KRT13 MAGEB1 H3C11 LHX3 ATP6V1G3 LMX1B CLDN16 MUCL1 OR2D3 HTR1E LUZP2 SLC6A15 TAS2R13 RORB TLX2 POU2AF2 CIDEC GPR22 OLFM4 PAK5
